Paper: PMC4741589
Gene lists read by software from the paper's tables and supplementary files (Rummagene). Names were converted to human gene symbols, whatever the organism studied; row order is not kept.

Column: oncotarget-06-31069.nxml--Gene_Symbol
Caption: gains than deletions across the whole genome in UBUCs. Consistent with the previous literature [**1**]  Five candidate genes located within the core amplified region at 8q11.21 (chr8:48,553,626–49,593,636) detected by aCGHKIAA0146CEBPDPRKDCMCM4UBE2V2
Genes (5): CEBPD, MCM4, PRKDC, SPIDR, UBE2V2
